Paper: PMC11025217
Source: Rummagene, which extracts columns of genes from supplementary tables. Genes are given as human symbols even where the study used another organism, and not in the table's order.

Column: 12974_2024_3081_MOESM2_ESM.docx-0-Gene_name
Genes (9): DMD, RHOC, ACTN4, ELAVL4, SPIRE1, SGCE, USP9X, SLAIN1, PTPN4
